Paper: PMC9465346
Source: Rummagene, which extracts columns of genes from supplementary tables. Genes are given as human symbols even where the study used another organism, and not in the table's order.

Column: main.nxml--Unnamed_0
Caption: immunity and nutrient transporters in the ileum was evaluated on D 7 and 21 (**Table 9**)  Effects of supplemental tannic acid on the relative mRNA expression (2–∆∆Ct) of genes related to immune system and nutrient transporters in the ileum of broilers infected with Salmonella Typhimurium nalidixic acid resistant strain (STNR) on D 7 and 211ItemsD 7TLR2TLR4TLR5NFκBIL1bIL2IL6IL10CD36CD74CD80SGLT1PepT1EAAT3MUC2B0AT1IAPD 21
Genes (13): CD80 TLR2 MUC2 SLC1A1 TLR4 SLC6A19 CD36 SLC5A1 IL2 IL6 IL10 CD74 TLR5
